Paper: PMC13574664
Gene lists read by software from the paper's tables and supplementary files (Rummagene). Names were converted to human gene symbols, whatever the organism studied; row order is not kept.

Column: v1.xml-Table_2-A; Table6.xlsx-Blad1-Unnamed_1
Genes (34): B3GAT1, CCR7, CD14, CD163, CD19, CD24, CD27, CD274, CD28, CD33, CD38, CD4, CD40, CD69, CD80, CD86, CD8A, CLEC4C, CTLA4, CXCR5, ENTPD1, FAS, FCGR3B, HAVCR2, IL3RA, IL7R, KLRB1, MME, NCAM1, NT5E, PTGDR2, PTPRC, THBD, TIGIT

Column: Table2.xlsx-Blad2-Unnamed_13
Genes (7): CD27, CD38, CD8A, CTLA4, IL7R, MME, NCAM1

Column: Table5.xlsx-Blad1-Marker
Genes (13): B3GAT1, CCR7, CD14, CD27, CD28, CD40, ENTPD1, FAS, FCGR3B, IL7R, PTPRC, THBD, TIGIT
